Paper: PMC9825391
Gene lists read by software from the paper's tables and supplementary files (Rummagene). Names were converted to human gene symbols, whatever the organism studied; row order is not kept.

Column: 41467_2022_35592_MOESM4_ESM.xlsx-MAF_Targeted_Seq_mutations-Muation_Annotation_File_MAF_used_in_Figures_1b-e_3a-b_Supplementary_Figures_2d_2f_2g_and_4a
Genes (492): ABL1, ABL2, ABRAXAS1, ACVR1, ACVR1B, AKT1, AKT2, AKT3, ALB, ALK, ALOX12B, AMER1, ANKRD11, APC, AR, ARAF, ARID1A, ARID1B, ARID2, ARID5B, ASXL1, ASXL2, ATM, ATR, ATRX, AURKA, AURKB, AXIN1, AXIN2, AXL, B2M, BACH1, BAP1, BARD1, BBC3, BCL2, BCL2L11, BCL2L2, BCL6, BCOR, BCORL1, BIRC3, BLM, BMPR1A, BRAF, BRCA1, BRCA2, BRD4, BRIP1, BTK, CALR, CARD11, CASP8, CBFB, CBL, CCND1, CCND2, CCNE1, CCNQ, CD274, CD276, CD79A, CD79B, CDC73, CDH1, CDH20, CDK12, CDK4, CDK6, CDK8, CDKN1B, CDKN2A, CDKN2B, CDKN2C, CEBPA, CHEK1, CHEK2, CHUK, CIC, COP1, CREBBP, CRKL, CRLF2, CSF1R, CSF3R, CTCF, CTLA4, CTNNA1, CTNNB1, CUL3, CUL4A, CXCR4, CYSLTR2, DAXX, DDR1, DDR2, DICER1, DIS3, DNAJB1, DNMT1, DNMT3A, DNMT3B, DOT1L, DROSHA, DUSP4, E2F3, EED, EGFL7, EGFR, EIF1AX, EIF4A2, EIF4E, ELF3, ELOC, EMSY, EP300, EPAS1, EPCAM, EPHA3, EPHA5, EPHA6, EPHA7, EPHB1, EPHB4, ERBB2, ERBB3, ERBB4, ERCC2, ERCC3, ERCC4, ERCC5, ERF, ERG, ERRFI1, ESR1, ETV1, ETV6, EZH2, FANCA, FANCC, FANCD2, FANCF, FANCG, FANCI, FANCM, FAT1, FAT3, FBXW7, FGF12, FGF14, FGF19, FGF3, FGF4, FGFR1, FGFR2, FGFR3, FGFR4, FH, FLCN, FLT1, FLT3, FLT4, FOXA1, FOXL2, FOXO1, FOXP1, FRS2, FUBP1, FYN, GABRA6, GALNT12, GATA1, GATA2, GATA3, GEN1, GID4, GLI1, GNA11, GNAQ, GNAS, GPS2, GREM1, GRIN2A, GRM3, GSK3B, H1-2, H2BC5, H3-3A, H3-3B, H3-4, H3-5, H3C1, H3C10, H3C11, H3C12, H3C13, H3C3, H3C4, H3C6, H3C8, HGF, HLA-A, HNF1A, HOXB13, HRAS, HSD3B1, HSP90AA1, ICOSLG, IDH1, IDH2, IFNGR1, IGF1, IGF1R, IGF2, IGF2R, IKBKE, IKZF1, IL10, IL7R, INHA, INHBA, INPP4A, INPP4B, INPPL1, INSR, IRF4, IRS1, IRS2, JAK1, JAK2, JAK3, JUN, KAT6A, KBTBD4, KDM5A, KDM5C, KDM6A, KDR, KEAP1, KIT, KLF4, KLF5, KLHL6, KMT2A, KMT2B, KMT2C, KMT2D, KRAS, LATS1, LATS2, LMO1, LRP1B, LRP6, LZTR1, MAGI2, MALT1, MAP2K1, MAP2K2, MAP2K4, MAP3K1, MAP3K13, MAPK1, MAPK3, MAX, MCL1, MDC1, MDM2, MED12, MEF2B, MEN1, MERTK, MET, MGA, MITF, MKNK1, MKNK2, MLH1, MPL, MRE11, MSH2, MSH3, MSH6, MSI2, MST1R, MTOR, MUTYH, MYC, MYCL, MYCN, MYD88, MYOD1, NBN, NCOA3, NCOR1, NEGR1, NF1, NF2, NFE2L2, NFKBIA, NKX2-1, NKX3-1, NOTCH1, NOTCH2, NOTCH3, NOTCH4, NPM1, NRAS, NSD1, NSD2, NSD3, NTRK1, NTRK2, NTRK3, NUDT1, NUP93, OBSL1, PAK1, PAK3, PAK5, PALB2, PARP1, PARP2, PARP3, PARP4, PAX5, PBRM1, PDCD1, PDCD1LG2, PDGFRA, PDGFRB, PDPK1, PGBD5, PGR, PHLPP2, PHOX2B, PIK3C2B, PIK3C2G, PIK3C3, PIK3CA, PIK3CB, PIK3CD, PIK3CG, PIK3R1, PIK3R2, PIK3R3, PLCG2, PLK2, PMS1, PMS2, PNRC1, POLD1, POLE, POT1, PPARG, PPM1D, PPP2R1A, PPP6C, PRDM1, PRDM14, PREX2, PRKAR1A, PRKCI, PRKD1, PRKDC, PRKN, PTCH1, PTEN, PTPN11, PTPRD, PTPRS, PTPRT, QKI, RAB35, RAC1, RAD21, RAD50, RAD51, RAD51B, RAD51C, RAD51D, RAD52, RAD54L, RAF1, RANBP2, RARA, RASA1, RB1, RBM10, RECQL4, REL, RET, RHEB, RHOA, RICTOR, RIT1, RNF43, ROS1, RPA1, RPS6KA4, RPS6KB2, RPTOR, RTEL1, RUNX1, RUNX1T1, RYBP, SDHA, SDHAF2, SDHB, SDHC, SDHD, SESN3, SETD2, SF3B1, SH2B3, SH2D1A, SHQ1, SLIT2, SMAD2, SMAD3, SMAD4, SMARCA2, SMARCA4, SMARCB1, SMARCD1, SMO, SMYD3, SOCS1, SOS1, SOX17, SOX2, SOX9, SPEN, SPOP, SPRED1, SPTA1, SRC, SRSF2, STAG2, STAT3, STAT4, STAT5A, STAT5B, STK11, STK40, SUFU, SUZ12, SYK, TAF1, TAP2, TBX3, TCF3, TCF7L2, TENT5C, TERT, TET1, TET2, TGFBR1, TGFBR2, TMEM127, TMPRSS2, TNFAIP3, TNFRSF14, TNKS2, TOP1, TOP2A, TP53, TP53BP1, TP63, TRAF2, TRAF7, TSC1, TSC2, TSHR, TYRO3, U2AF1, UPF1, USP8, VEGFA, VHL, VTCN1, WT1, WWTR1, XIAP, XPO1, XRCC2, XRCC3, YAP1, YES1, ZFHX3, ZNF217, ZNRF3, ZRSR2

Column: 41467_2022_35592_MOESM4_ESM.xlsx-MAF_Targeted_Seq_mutations-Unnamed_47
Genes (479): ABL1, ABL2, ABRAXAS1, ACVR1, ACVR1B, AKT1, AKT2, AKT3, ALB, ALK, ALOX12B, AMER1, ANKRD11, APC, AR, ARAF, ARID1A, ARID1B, ARID2, ARID5B, ASXL1, ASXL2, ATM, ATR, ATRX, AURKA, AURKB, AXIN1, AXIN2, AXL, B2M, BACH1, BAP1, BARD1, BBC3, BCL2, BCL2L11, BCL2L2, BCL6, BCOR, BCORL1, BIRC3, BLM, BMPR1A, BRAF, BRCA1, BRCA2, BRD4, BRIP1, BTK, CALR, CARD11, CASP8, CBFB, CBL, CCND1, CCND2, CCNE1, CD274, CD276, CD79A, CD79B, CDC73, CDH1, CDH20, CDK12, CDK4, CDK6, CDK8, CDKN1B, CDKN2A, CDKN2B, CDKN2C, CEBPA, CHEK1, CHEK2, CHUK, CIC, COP1, CREBBP, CRKL, CRLF2, CSF1R, CSF3R, CTCF, CTLA4, CTNNA1, CTNNB1, CUL3, CUL4A, CXCR4, CYSLTR2, DAXX, DDR1, DDR2, DICER1, DIS3, DNAJB1, DNMT1, DNMT3A, DNMT3B, DOT1L, DROSHA, DUSP4, E2F3, EED, EGFL7, EGFR, EIF1AX, EIF4A2, EIF4E, ELF3, ELOC, EMSY, EP300, EPAS1, EPCAM, EPHA3, EPHA5, EPHA6, EPHA7, EPHB1, EPHB4, ERBB2, ERBB3, ERBB4, ERCC2, ERCC3, ERCC4, ERCC5, ERF, ERG, ERRFI1, ESR1, ETV1, ETV6, EZH2, FANCA, FANCC, FANCD2, FANCF, FANCG, FANCI, FANCM, FAT1, FAT3, FBXW7, FGF12, FGF14, FGF19, FGF3, FGF4, FGFR1, FGFR2, FGFR3, FGFR4, FH, FLCN, FLT1, FLT3, FLT4, FOXA1, FOXL2, FOXO1, FOXP1, FRS2, FUBP1, FYN, GABRA6, GALNT12, GATA1, GATA2, GATA3, GEN1, GID4, GLI1, GNA11, GNAQ, GNAS, GPS2, GREM1, GRIN2A, GRM3, GSK3B, H1-2, H2BC5, H3-3A, H3-3B, H3-4, H3-5, H3C12, H3C13, H3C4, HGF, HLA-A, HNF1A, HOXB13, HRAS, HSD3B1, HSP90AA1, ICOSLG, IDH1, IDH2, IFNGR1, IGF1, IGF1R, IGF2, IGF2R, IKZF1, IL10, IL7R, INHA, INHBA, INPP4A, INPP4B, INSR, IRF4, IRS1, IRS2, JAK1, JAK2, JAK3, JUN, KAT6A, KDM5A, KDM5C, KDM6A, KDR, KEAP1, KIT, KLF4, KLF5, KLHL6, KMT2A, KMT2B, KMT2C, KMT2D, KRAS, LATS1, LATS2, LMO1, LRP1B, LRP6, LZTR1, MAGI2, MALT1, MAP2K1, MAP2K2, MAP2K4, MAP3K1, MAP3K13, MAPK1, MAPK3, MAX, MCL1, MDC1, MDM2, MED12, MEN1, MERTK, MET, MGA, MITF, MKNK1, MKNK2, MLH1, MPL, MRE11, MSH2, MSH3, MSH6, MSI2, MST1R, MTOR, MUTYH, MYC, MYCL, MYCN, MYD88, MYOD1, NBN, NCOA3, NCOR1, NEGR1, NF1, NF2, NFE2L2, NFKBIA, NKX2-1, NKX3-1, NOTCH1, NOTCH2, NOTCH3, NOTCH4, NPM1, NRAS, NSD1, NSD2, NSD3, NTRK1, NTRK2, NTRK3, NUDT1, NUP93, OBSL1, PAK1, PAK3, PAK5, PALB2, PARP1, PARP2, PARP3, PARP4, PAX5, PBRM1, PDCD1, PDCD1LG2, PDGFRA, PDGFRB, PDPK1, PGBD5, PGR, PHLPP2, PHOX2B, PIK3C2B, PIK3C2G, PIK3C3, PIK3CA, PIK3CB, PIK3CD, PIK3CG, PIK3R1, PIK3R2, PIK3R3, PLCG2, PLK2, PMS1, PMS2, PNRC1, POLD1, POLE, PPARG, PPM1D, PPP2R1A, PPP6C, PRDM1, PRDM14, PREX2, PRKAR1A, PRKCI, PRKD1, PRKDC, PRKN, PTCH1, PTEN, PTPN11, PTPRD, PTPRS, PTPRT, QKI, RAB35, RAC1, RAD21, RAD50, RAD51, RAD51B, RAD51C, RAD51D, RAD52, RAD54L, RAF1, RANBP2, RARA, RASA1, RB1, RBM10, RECQL4, REL, RET, RHEB, RHOA, RICTOR, RIT1, RNF43, ROS1, RPA1, RPS6KA4, RPS6KB2, RPTOR, RTEL1, RUNX1, RUNX1T1, RYBP, SDHA, SDHAF2, SDHB, SDHC, SDHD, SESN3, SETD2, SF3B1, SH2B3, SH2D1A, SHQ1, SLIT2, SMAD2, SMAD3, SMAD4, SMARCA2, SMARCA4, SMARCB1, SMARCD1, SMO, SMYD3, SOCS1, SOS1, SOX17, SOX2, SOX9, SPEN, SPOP, SPRED1, SPTA1, SRC, SRSF2, STAG2, STAT3, STAT4, STAT5A, STAT5B, STK11, STK40, SUFU, SUZ12, SYK, TAF1, TAP2, TBX3, TCF3, TCF7L2, TENT5C, TERT, TET1, TET2, TGFBR1, TGFBR2, TMEM127, TMPRSS2, TNFAIP3, TNFRSF14, TNKS2, TOP1, TOP2A, TP53, TP53BP1, TP63, TRAF2, TRAF7, TSC1, TSC2, TSHR, TYRO3, U2AF1, UPF1, VEGFA, VHL, VTCN1, WT1, WWTR1, XIAP, XPO1, XRCC2, XRCC3, YAP1, YES1, ZFHX3, ZNF217, ZNRF3, ZRSR2

Column: 41467_2022_35592_MOESM4_ESM.xlsx-MAF_Targeted_Seq_mutations-Unnamed_60
Genes (488): ABL1, ABL2, ABRAXAS1, ACVR1, ACVR1B, AKT1, AKT2, AKT3, ALB, ALK, ALOX12B, AMER1, ANKRD11, APC, AR, ARAF, ARID1A, ARID1B, ARID2, ARID5B, ASXL1, ASXL2, ATM, ATR, ATRX, AURKA, AURKB, AXIN1, AXIN2, AXL, B2M, BACH1, BAP1, BARD1, BBC3, BCL2, BCL2L11, BCL2L2, BCL6, BCOR, BCORL1, BIRC3, BLM, BMPR1A, BRAF, BRCA1, BRCA2, BRD4, BRIP1, BTK, CALR, CARD11, CASP8, CBFB, CBL, CCND1, CCND2, CCNE1, CCNQ, CD274, CD276, CD79A, CD79B, CDC73, CDH1, CDH20, CDK12, CDK4, CDK6, CDK8, CDKN1B, CDKN2A, CDKN2B, CDKN2C, CEBPA, CHEK1, CHEK2, CHUK, CIC, COP1, CREBBP, CRKL, CRLF2, CSF1R, CSF3R, CTCF, CTLA4, CTNNA1, CTNNB1, CUL3, CUL4A, CXCR4, CYSLTR2, DAXX, DDR1, DDR2, DICER1, DIS3, DNAJB1, DNMT1, DNMT3A, DNMT3B, DOT1L, DROSHA, DUSP4, E2F3, EED, EGFL7, EGFR, EIF1AX, EIF4A2, EIF4E, ELF3, ELOC, EMSY, EP300, EPAS1, EPCAM, EPHA3, EPHA5, EPHA6, EPHA7, EPHB1, EPHB4, ERBB2, ERBB3, ERBB4, ERCC2, ERCC3, ERCC4, ERCC5, ERF, ERG, ERRFI1, ESR1, ETV1, ETV6, EZH2, FANCA, FANCC, FANCD2, FANCF, FANCG, FANCI, FANCM, FAT1, FAT3, FBXW7, FGF12, FGF14, FGF19, FGF3, FGF4, FGFR1, FGFR2, FGFR3, FGFR4, FH, FLCN, FLT1, FLT3, FLT4, FOXA1, FOXL2, FOXO1, FOXP1, FRS2, FUBP1, FYN, GABRA6, GALNT12, GATA1, GATA2, GATA3, GEN1, GID4, GLI1, GNA11, GNAQ, GNAS, GPS2, GREM1, GRIN2A, GRM3, GSK3B, H1-2, H2BC5, H3-3A, H3-3B, H3-4, H3-5, H3C1, H3C10, H3C11, H3C12, H3C13, H3C3, H3C4, H3C6, H3C8, HGF, HLA-A, HNF1A, HOXB13, HRAS, HSD3B1, HSP90AA1, ICOSLG, IDH1, IDH2, IFNGR1, IGF1, IGF1R, IGF2, IGF2R, IKBKE, IKZF1, IL10, IL7R, INHA, INHBA, INPP4A, INPP4B, INSR, IRF4, IRS1, IRS2, JAK1, JAK2, JAK3, JUN, KAT6A, KDM5A, KDM5C, KDM6A, KDR, KEAP1, KIT, KLF4, KLF5, KLHL6, KMT2A, KMT2B, KMT2C, KMT2D, KRAS, LATS1, LATS2, LMO1, LRP1B, LRP6, LZTR1, MAGI2, MALT1, MAP2K1, MAP2K2, MAP2K4, MAP3K1, MAP3K13, MAPK1, MAPK3, MAX, MCL1, MDC1, MDM2, MED12, MEF2B, MEN1, MERTK, MET, MGA, MITF, MKNK1, MKNK2, MLH1, MPL, MRE11, MSH2, MSH3, MSH6, MSI2, MST1R, MTOR, MUTYH, MYC, MYCL, MYCN, MYD88, MYOD1, NBN, NCOA3, NCOR1, NEGR1, NF1, NF2, NFE2L2, NFKBIA, NKX2-1, NKX3-1, NOTCH1, NOTCH2, NOTCH3, NOTCH4, NPM1, NRAS, NSD1, NSD2, NSD3, NTRK1, NTRK2, NTRK3, NUDT1, NUP93, OBSL1, PAK1, PAK3, PAK5, PALB2, PARP1, PARP2, PARP3, PARP4, PAX5, PBRM1, PDCD1, PDCD1LG2, PDGFRA, PDGFRB, PDPK1, PGBD5, PGR, PHLPP2, PHOX2B, PIK3C2B, PIK3C2G, PIK3C3, PIK3CA, PIK3CB, PIK3CD, PIK3CG, PIK3R1, PIK3R2, PIK3R3, PLCG2, PLK2, PMS1, PMS2, PNRC1, POLD1, POLE, PPARG, PPM1D, PPP2R1A, PPP6C, PRDM1, PRDM14, PREX2, PRKAR1A, PRKCI, PRKD1, PRKDC, PRKN, PTCH1, PTEN, PTPN11, PTPRD, PTPRS, PTPRT, QKI, RAB35, RAC1, RAD21, RAD50, RAD51, RAD51B, RAD51C, RAD51D, RAD52, RAD54L, RAF1, RANBP2, RARA, RASA1, RB1, RBM10, RECQL4, REL, RET, RHEB, RHOA, RICTOR, RIT1, RNF43, ROS1, RPA1, RPS6KA4, RPS6KB2, RPTOR, RTEL1, RUNX1, RUNX1T1, RYBP, SDHA, SDHAF2, SDHB, SDHC, SDHD, SESN3, SETD2, SF3B1, SH2B3, SH2D1A, SHQ1, SLIT2, SMAD2, SMAD3, SMAD4, SMARCA2, SMARCA4, SMARCB1, SMARCD1, SMO, SMYD3, SOCS1, SOS1, SOX17, SOX2, SOX9, SPEN, SPOP, SPRED1, SPTA1, SRC, SRSF2, STAG2, STAT3, STAT4, STAT5A, STAT5B, STK11, STK40, SUFU, SUZ12, SYK, TAF1, TAP2, TBX3, TCF3, TCF7L2, TENT5C, TERT, TET1, TET2, TGFBR1, TGFBR2, TMEM127, TMPRSS2, TNFAIP3, TNFRSF14, TNKS2, TOP1, TOP2A, TP53, TP53BP1, TP63, TRAF2, TRAF7, TSC1, TSC2, TSHR, TYRO3, U2AF1, UPF1, VEGFA, VHL, VTCN1, WT1, WWTR1, XIAP, XPO1, XRCC2, XRCC3, YAP1, YES1, ZFHX3, ZNF217, ZNRF3, ZRSR2
